Gene lists read by software from the paper's tables and supplementary files (Rummagene). Names were converted to human gene symbols, whatever the organism studied; row order is not kept.

Genes (103): ILF2, SYNCRIP, NUCLEOLIN, KRT9, KRT2, YWHAE, SPTBN1, TUBB2A, DARS1, LDHB, YWHAQ, HSP90AA1, PYGL, ATP1A1, CLTC, MTHFD1, YWHAZ, TKT, PKM, TLN1, EEF2, TUBB, TCP1, CCT2, PRPF8, CCT7, LMNB1, FKBP4, VIM, SF3B3, HSPA1B, HSP90AB1, IPO4, GAPDH, CCT8, ATP5F1B, HNRNPA2B1, TUBA1B, TUBA1C, HNRNPH1, HNRNPM, HSPA6, VCL, DDX5, CSE1L, LRPPRC, HNRNPU, HNRNPK, DYNC1H1, KCTD9, LARS1, LDHA, AARS1, KHSRP, SNRNP200, TUBB3, IPO5, UBA1, VDAC1, FLNB, EPRS1, KRT10, KRT1, HNRNPA1, KPNB1, PGAM1, TUBA1A, ENO1, HSPH1, HSPA8, GART, FASN, EEF1A2, GCN1, ACTN4, ALDOA, DDX21, FLNA, PRKDC, MATR3, XRCC6, TRAP1, XRCC5, CCT3, CCT4, ACLY, XPO1, HSPD1, HSPA5, ATP5F1A, P4HB, DHX9, PTBP1, TUBB4A, CKB, TUBB2B, ANXA6, HSPA4, VCP, TUBB6, MDH2, CAD, SLC30A9
Column: 41419_2022_5200_MOESM16_ESM.xlsx-sTable8-Unnamed_3
Caption: identify KCTD9-interacting proteins in HCT-116 cells uncovered 103 candidate proteins (Fig. 5B, Supplementary Table **8**)  Supplementary Table 8. Mass spectrometry-based experiments to identify KCTD9-interacting proteins in HCT-116 cells

Genes (10): SLC30A9, DOCK5, GNRH1, KCTD9, MSANTD3, PAICS, CUL3, KCTD20, KCTD1, KCTD11
Column: 41419_2022_5200_MOESM15_ESM.xlsx-sTable7-Supplementary_Table_7_Predictive_results_from_the_string_database_based_on_the_protein_KCTD9
Caption: the STRING database provided a shortlist of 10 candidate genes (Fig. 5A, Supplementary Table **7**)  Supplementary Table 7. Predictive results from the string database based on the protein KCTD9

Genes (7): TRA2B, MSANTD3, PAICS, SLC30A9, KCTD9, KCTD20, KCTD11
Column: 41419_2022_5200_MOESM15_ESM.xlsx-sTable7-Unnamed_1
Caption: the STRING database provided a shortlist of 10 candidate genes (Fig. 5A, Supplementary Table **7**)  Supplementary Table 7. Predictive results from the string database based on the protein KCTD9

Genes (246): GLP2R, MAPK10, SFRP2, MS4A12, PRDM1, ITM2C, NXN, CDC42EP3, SCNN1A, PTN, WNT2B, ACY3, CD3E, PPP2R3A, S100B, NUMB, FOS, NPY, CLIC3, CRIP1, SLC30A4, WNT4, COL6A2, GFI1, EMP1, EFS, VIPR2, AGR3, CCL4, GAS7, GALNT17, POU2AF1, CLCA4, NTNG2, LPAR1, CLIP3, PIGR, MAB21L2, MUC4, CD248, H2BC5, NELL2, KRT20, GSTM5, PNMA1, CFD, CCDC8, RASD2, MT-ND1, INSC, SPON1, CPXM1, TNNC1, CEP15, LYPD8, SLAMF7, PRAG1, APOD, RGS2, PKIB, MRC2, LUZP2, LAMA3, RSPO3, CD3D, HBA2, C11orf86, ADAMDEC1, CEACAM7, PTGS2, PRKACB, LRRC31, LANCL3, HBD, KCTD9, JCHAIN, GYPC, TMIGD2, HOXD13, HTRA3, DGKA, FEZ1, MZB1, MELTF, TPSB2, SNED1, ADGRL3, KCTD4, SNAI2, DCN, HBB, JAML, SCT, CD79A, GUCA2A, ANKRD35, TOX, SH3BP1, PAG1, ID1, NEGR1, H2AC8, HMGCS2, FBXO32, EFEMP2, TPSAB1, MUC12, OGN, CPA3, PDE6A, CLMP, SCARA3, RUNX1T1, TIMP4, GPBAR1, LAMA2, FAM177B, MRGPRF, TSHZ2, CDKN2B, HBA1, LRRN2, SLC25A34, ZBP1, RAB34, PRSS23, EMID1, PIGZ, H2AC6, ACKR1, OSR2, PDLIM2, ZG16, ATOH1, BMP3, GZMK, CCL11, BATF, LCK, PGM5, PLEKHO1, FSIP2, CYBRD1, EDN2, CLCA1, COX4I2, SLC26A2, AQP8, SLC6A8, PI16, CAVIN3, CLDN8, PCOLCE, ST8SIA1, SDR16C5, IGF1, LIN7B, CDH19, CST7, MUC1, SPDEF, DPT, C1QTNF7, PRKAR2B, CD177, FABP1, KIT, ADM, ITM2A, HOXB7, ABI3BP, FGL2, ADAM33, OMG, PSEN1, EIF4E3, GZMA, CLEC2B, FBLN1, CTSK, LRRC26, MMP2, MFAP5, PLP1, COL14A1, PRRX2, SPINK5, NKG7, BNIP3L, CPNE8, OLFM1, SCG2, HEPACAM2, PTPRR, P3H2, TMEM200A, TWIST2, DDR2, SHISA3, GNLY, APOBEC3C, CTSG, NDN, RASL12, COPZ2, DOK2, CD247, NOVA1, RHBDL2, MEDAG, BAMBI, CDHR5, PTPRD, B4GALNT2, PLXDC1, TRPA1, SCN3B, LMO3, EGR1, MFAP4, SFRP1, ARHGAP15, BTNL3, NKX2-3, SLC26A3, SCARA5, H2AC11, PDPN, HAPLN1, ANK2, RETN, CYGB, MB, KLRB1, BCAS1, VIP, GBP3, CCL5, TCF21, SLCO2A1, NLGN4X, ITLN1, TRPM6, FGFR1, FAM167A, C16orf89
Column: 41419_2022_5200_MOESM11_ESM.xlsx-sTable3-Supplementary_Table_3_List_of_down-regulated_DEGs_in_colon_cancer_based_on_bioinformatic_analysis_of_datasets; 41419_2022_5200_MOESM10_ESM.xlsx-sTable2-Unnamed_8
Caption: downregulated DEGs (CRC vs. normal samples) were predicted by bioinformatics analysis of the GEO (GSE**3**)  Supplementary Table 3. List of down-regulated DEGs in colon cancer based on bioinformatic analysis of datasets

Genes (452): DPF3, PPARGC1B, YTHDF3, SCN7A, RIOK3, PELI2, FNIP2, SST, CFLAR, KCTD9, NAP1L2, ABCB1, GPD1L, TOX, MYO15B, HADH, ARRDC4, PLCG2, AMPD1, MT-ND6, PLCD1, STK17B, SLC46A3, KIAA0513, CAMK2N1, ASPA, CIDEB, AQP8, TRIM36, NOVA1, FAM107A, SYNPO2, NR3C1, SGK1, CCL19, SOCS2, ZFP3, CYBRD1, SLC22A4, IGF1, PRKAR2B, RUNDC3B, ARHGAP42, LPAR1, PDK4, ACADVL, CHP2, NUDT12, MFAP5, PLOD2, SORBS2, CYCS, PDE3A, MTARC2, KLF4, ATP10B, PDE4D, PLCE1, PPP2R3A, PIK3CG, EFHC2, CNTN3, LGALSL, TSPAN7, SPIB, DCLK1, ABCA8, PPARD, RCAN2, GLTP, FOS, PTP4A1, AVIL, PDE9A, SRI, SLC6A19, MT1M, HINT3, PLEKHF2, CNST, CCL23, NBEAL1, KRT24, INPP5A, BMP3, KBTBD11, IQGAP2, NR3C2, KDM5D, TXNIP, DST, GPX3, PSEN1, ETFDH, UGDH, LIFR, MT1H, ADH1A, RGS13, NEO1, FOSL2, RSAD2, SPTSSA, PGGT1B, TM6SF2, SLC36A1, CAMK2D, SLCO2A1, HMOX1, BTNL8, PLCL2, CA1, ABCG2, NPY1R, TRANK1, REEP3, HSPA2, KIF1C, NSF, HPGDS, MT1F, SCNN1B, DHDDS, MPEG1, ACADSB, ASAP3, SELENOP, CASD1, MIB2, SPON1, RETSAT, ACACB, PCSK7, CHMP1B, CLDN8, TLCD4, SLC6A8, NR1H4, MT1E, DPT, CNTN4, LYVE1, CALCOCO2, CILP, AKAP7, MYZAP, ZNF595, PCOLCE2, B4GALNT2, GSN, CLDN11, LRRFIP2, SCGN, WASL, ST6GALNAC6, ECRG4, ADIPOQ, CD160, CDKL1, PGM1, ABI3BP, CAPN2, CIDEC, CA7, MMRN1, ADH1C, HSPB3, SMCHD1, HBB, SORT1, THRB, RHOU, AKAP19, BMP2, SLC41A2, CD36, MPP7, FHL1, CA4, BCL2L11, CHGB, EGLN1, NDUFC1, ACADM, ATL1, UNC5C, PDE7B, LTK, PPP1CB, SRPX, FTH1, NEDD9, ZNF575, UQCR10, EGLN3, SLC16A1, FCHO2, HIGD1A, CLTB, FOXP2, CLU, ANO5, SLC25A34, EFEMP1, SUCLG2, SCARA5, MT2A, ECI2, BEX4, SLC22A23, MCL1, STMN2, SLC15A1, BBIP1, FXYD1, SLC20A2, NMNAT1, ZG16, HTR4, ANK3, FMO4, MIER1, C1orf21, NEDD4L, ITM2A, KALRN, SEMA6A, NUDT16, EIF1AY, ACOX1, DHRS9, CDKN1A, STAM2, OSBPL1A, MINDY1, MIER3, ENDOD1, PTPRF, MAMDC2, CKB, MAN1A1, KCNMA1, ZC3H12C, PPP1R9A, SYTL4, TCEA3, BMX, MAOA, SMPD1, SCD5, ATF3, GPR34, HRCT1, SVOPL, PRIMA1, ANPEP, ANGPTL1, EPB41L4B, SNX13, OPHN1, GUCA2B, SCARB2, ZSWIM6, SLC3A1, LGALS2, RALB, TRPM6, GREM2, DISP2, GCG, TRIM10, RCAN1, FGFR2, CMBL, GPM6A, SPAG16, PRKG2, VWA5A, SNX24, PGPEP1, DENND2A, HPGD, BCL2, P2RY1, SYNC, PID1, GNA13, EPB41L4A, SLC26A2, EDIL3, VIP, EPB41L3, CAB39, ABCB11, GNG12, ZNF655, PDE6A, CCNG2, UGP2, CAVIN2, SPPL2A, BDKRB1, MAGI2, ABHD6, CACNB2, LRRC1, ADCY9, BCHE, CPNE8, NMT2, PRDX6, DNAI4, CIRBP, CHGA, PLAC9, CPA3, CFD, MS4A12, SLITRK6, RNF125, GNA11, GLIPR2, TMT1A, RECK, TPK1, PHLPP2, BEST4, TMEM37, NDRG2, GCNT2, ENTPD3, STX12, GUCA2A, XK, FAM107B, RPS6KA5, MXI1, IRAG2, CITED2, OPTN, UGCG, RRAS2, MBNL1, TPSAB1, PRKACB, FABP4, RELL1, PLP1, EYA2, ATP2B1, SEC23A, ANK2, HSD3B2, KAT2B, PALS1, PDE8A, TLR3, KIF16B, GNAI1, ARHGAP44, RETNLB, AKAP9, RHOC, GLDN, TMOD3, P2RX4, SCG2, RIMS3, KLF9, MYORG, PACSIN2, SLC30A10, PLAC8, P2RY14, FBXO32, PPARGC1A, FAM120AOS, EPAS1, FGL2, HDAC9, ADRB1, RARA, TENT5A, CHRDL1, AKR1C1, VLDLR, CDC50A, PCSK5, BKGD, HYCC2, SGPP1, CPE, SLC9A1, BSG, GHR, NEURL1B, NTRK2, SGMS2, ACAT1, F13A1, ADH1B, PINK1, EIF4E3, TMEM120A, PITPNM3, FRMD4B, MEP1B, SLC25A23, TMEM100, KIT, CPEB3, FEM1C, C16orf54, CD177, MLIP, SOS2, GLS, CLIP4, MMP28, PTN, ETNK1, CXCL12, GAB1, FRMD3, PPM1A, SCUBE2, OGN, SCP2, JAM2, PHYH, KLF6, CASZ1, C1orf115, AQP11, MGLL, SH3GL3, NBPF1, TMCC3, FKBP1B, PLSCR4, TP53INP2, MT1X, C7, RBM24, HIPK3, SECTM1, PTGER4, KLHL34, IL6ST, SULT1A2, CPT1A, SFRP1
Column: 41419_2022_5200_MOESM11_ESM.xlsx-sTable3-Unnamed_1

Genes (1243): PAQR8, CTSW, GCG, CRYBA2, TCEA3, GZMM, SLC60A1, CD163, TEK, MZB1, ST6GALNAC1, PTK2B, SLC35D1, MAB21L2, MS4A6A, TRPV3, CKB, LGI4, ADTRP, FMO4, MYOC, PIANP, STYK1, PTN, SALL2, NR1H4, CPNE5, ZG16, LRRC19, SMPD1, LIMS2, NNAT, ISX, TAGLN3, RHOU, SNAP25, NDN, CPQ, MATN2, PDE9A, AMOTL1, HHIP, MT1G, C16orf54, SGK2, APOD, NSG2, MMP28, TLR3, NAAA, CPM, KCTD12, GYPC, ACADS, CASQ2, HTR3E, SNCG, ENHO, CCL5, SSBP2, CITED2, MS4A8, ACKR2, TPH1, GCNT2, LYNX1, FCER1A, KIF5A, VAT1L, DERL3, DCN, INSL5, CLCN2, CCNJL, FSIP2, BCHE, GCNT4, PDE2A, HMOX1, SLC26A3, FCGBP, MXI1, SYNPO2, FBLN1, GFRA2, KCNG1, RSPO2, ACAA2, GNG13, SLC20A1, ASAP3, LRRN2, BMP6, DDR2, TMT1A, GPR15LG, JAML, GSN, RHEX, CNTN4, FABP4, HAPLN1, SEMA3G, RELN, SOWAHA, CNGA1, ABI3BP, CDIP1, APBB1IP, SHE, CHP2, RAB6B, SMIM14, TCN2, SLC37A2, ZNF415, ADH6, P2RY1, WNT9A, BMP5, PITPNM3, ITIH5, IGLL5, ANK2, FCRLA, FAM107A, PRDX6, MALL, PCSK5, LIPH, MS4A7, SORBS1, KLRB1, CCDC69, ADH1B, ENPP3, B3GALT4, SMIM32, ADA2, OPN3, FAM177B, FLNC, RDH5, SLIT3, MT1X, CDKN1A, PIGR, NHERF4, ABCA8, SAMD9, PLSCR4, CADM3, EDN3, FOXP2, ABCB1, ASB2, SLC23A1, CNGA3, ADAMTS1, FAM180B, BEX1, IL16, TNFSF10, KIF1A, PHGR1, MYOM1, SLC6A19, FGFR2, MS4A1, HSD17B2, PLCD3, HIGD1A, SCNN1G, MT1H, OMD, NUGGC, PLCE1, GPM6A, SLC1A1, RGL1, TSPAN11, SPMIP4, PPP1R14D, SETBP1, GPT, PHLPP2, PLAAT2, CD177, TEX11, HHLA2, NDRG1, MPEG1, FCMR, RHBDL2, SULT1A2, PTGDR, EDNRB, MYOT, SFRP2, LGALS9C, UGT1A8, DNER, NXPE1, MSRB3, ADAMTSL4, MAOB, GSTM1, KLK1, DIRAS1, TLR7, TAGAP, CFD, PLPP3, MAL, CPVL, APOBEC3A, CYRIA, REP15, SLC15A1, KIR2DL4, PDLIM3, IGSF10, BDKRB1, TACR2, TCEAL5, SSTR1, PLA2G10, LRRC31, SLC38A4, DNAAF9, CA1, TP53INP2, FGFBP2, RNF150, GLDN, CALD1, PRKG2, LTBP4, RGMA, F13A1, HSPA2, FABP2, MIER1, PCDHGC3, RAI2, CD7, C7, SGK1, CLDN8, ATP1A2, PTGER4, CNN1, ADGRL3, INA, SPINK5, ALDH1A1, UGDH, AIFM3, VPS35L, AKAP5, CHODL, RXRG, UGT1A1, SMPDL3A, LRRC75A, ZNF304, PTPN21, SMPX, ACOX1, JAM2, SVEP1, SELENOP, TPM2, SLC51A, SLC4A4, P2RY12, SLCO4C1, WSCD1, KAT2B, SLC6A9, SPINK2, BEST4, TMEM100, IKZF1, RASSF2, PARM1, CLIC2, C11orf86, BEX4, ZZEF1, LGALS9B, SCARA5, FBLN5, FNBP1, INAFM2, SRI, CAPN5, FOLR2, MRC1, C14orf132, CD209, ADCYAP1R1, PINK1, SGCG, FUCA1, NPY, GIMAP7, GPRASP1, FBXL22, ASPA, CD37, GDPD2, AOC3, GPER1, HBA2, CEACAM7, RMDN2, GRIK3, ENTREP1, PIGZ, TUBB4A, TCL1A, MT1F, NGFR, C2orf72, NAT1, FRMD1, HLA-DPA1, GPR15, COX7A1, SLAMF7, NDNF, FABP1, ITGB7, DPP10, BCAS1, SCARA3, SFRP5, HPGD, ASPG, UCN3, TRIM36, ARL14, BLK, CR2, IGSF9, GALNT12, APOBR, OTC, TUBAL3, KRT20, LGALS3, HSPB8, SPIB, C1QTNF2, MGLL, BTK, TMEM82, PTX3, NCKAP1L, ZBTB7B, COL14A1, CNNM2, PCP4L1, CAP2, CNNM4, AGTR1, ECRG4, AKAP12, CLMP, RNF152, P2RY13, NBPF1, SST, SPON1, BHLHE41, FAXDC2, HMGCS2, S100B, PLIN4, TMOD1, CPE, CYP3A4, USP2, IL6R, NAT2, NAP1L2, GUCA2B, CSF1R, NIPAL1, CILP, CA4, SSC5D, FBLN2, P2RY8, RPS6KA6, DUSP26, CLMN, CHGA, RASL12, CSF2RB, B3GNT7, MFSD6L, MRGPRF, MAMDC2, SYNGR1, PDGFD, ANPEP, PIRT, NEURL1B, PCOLCE2, TMEM59L, PDCD4, MARCKS, PEX11A, PNOC, SLC17A4, LXN, ATP2A3, CCDC68, GPR34, RGS9, DMD, EDN2, RASGRP2, KCNIP4, SH3BGR, HSPA1A, MAOA, SCNN1B, CCL14, TSPAN1, ERLN, ADAMTSL3, C1QC, ADHFE1, HOXD1, SCG2, WFDC2, SLC44A4, ITGA8, APOBEC3B, SLC3A1, MEF2C, SLC22A5, APPL2, UGT2A3, EMP1, TMEM72, BMP3, RBFOX3, TLCD2, TMEM54, SLC2A13, B3GALT1, TST, CMA1, CAPN9, ANGPTL7, SLC13A2, GPX3, HSD11B2, ETHE1, DUSP1, SUCLG2, TMEM255A, TMEM63C, OGN, LGALS4, VIP, REEP2, CYP4F12, ITGA7, LYPD8, AHCYL2, CD1D, FAS, ESPN, HSPB6, GIMAP8, EIF4E3, RIMS3, P2RY14, KIAA0513, MS4A12, CCL15, KLF4, GPA33, GFRA1, C1orf210, CCL28, MEP1B, THBS4, MYO1A, LPAR1, VSIR, CCL13, SRPX, DPF3, VPREB3, CD4, ITM2C, MT1M, B3GNT8, SGCA, SPART, KANK2, NPR1, CLCA4, TSPAN2, PER3, TINCR, P2RY10, SLC6A8, TMIGD1, RNASEL, RSPO3, CLC, TMIGD3, PSD, CPT2, PTPRC, CCBE1, HMCN2, GRAMD2B, MOB3B, BEST2, FAM151A, DEFB1, NR5A2, EPHX2, NXPE4, SMIM31, SCUBE1, SLC46A3, HS3ST6, PGCKA1, SCG3, H3C6, ABCA9, FGL2, GPAT3, CCDC152, ANGPTL1, PTPRH, FER1L6, FOXF2, SLC51B, SERPINA6, CREB3L3, SULT1B1, KCNMB1, PLP1, PXMP2, DPP6, ANO7, RARRES1, CMBL, RCAN2, CNR1, SCN7A, NEGR1, GIMAP6, PROM2, METTL24, CASD1, VSIG2, MORN5, CAVIN2, PPARGC1A, XDH, PEX26, FAM107B, CDKN2B, VSTM2A, LY86, TRANK1, FRMD3, CWH43, CLDN5, BCL2, SIPA1L2, TTLL6, LIMA1, OLFML3, EFNA5, GPD1L, CCN5, ARHGAP20, CALB2, ENDOD1, ACVRL1, PTGDR2, CD27, BEX2, GABARAP, ANKRD40CL, CRYAB, MGP, TBC1D9, PDZD4, AKR1B10, HSD3B2, CNTFR, CNTN3, RCSD1, ADCY5, SUGCT, MMRN1, CHP1, CMKLR1, GREM2, GCNT3, CFL2, SLC22A17, CD1C, RARRES2, VEGFD, TMTC1, TBX10, CD3E, CRABP1, PDZRN3, HBB, LSP1, SLIT2, TMEM35A, CSRP1, PELI2, CLDN23, RSAD2, SCGN, MTM1, TINAG, MADCAM1, SYNM, CDA, DCLK1, MOGAT2, TENT5B, TJP3, PDE5A, SVIL, TNXB, MS4A4A, CHRDL1, HTR4, HCLS1, PDE6A, STAB1, KCNMA1, SLC25A20, ACHE, AKAP19, MEP1A, HSD17B11, GSTM5, CBX7, EVI2B, B3GALT5, GNG2, CDHR2, MPZ, SOSTDC1, FBXO32, CES1, SULT1A1, DDX60, ZBTB16, SPPL2A, FILIP1, ITLN1, PLN, KITLG, SLC25A23, P2RY4, PLS1, RTN1, CHGB, XPNPEP2, SLC41A2, CES2, ADAMTSL1, LIFR, MYH11, EFEMP1, BMX, NEU4, HSPB3, SIGLEC8, POPDC2, PCSK1N, TCEAL7, TMEM171, ANO5, RELL1, SECTM1, GZMA, P2RX4, CAMK1D, LDHD, CCR2, ACACB, POU2AF1, CLCA1, TAGLN, ZEB1, ECI2, C16orf89, RBPMS2, NIBAN1, CA12, ICAM3, H1-2, SEMA3E, DENND2A, ZC3H12C, GPRIN2, SASH3, FXYD3, GNAO1, TSPAN7, GDPD3, CASP7, FGFBP1, COL17A1, UNC5C, SI, L1CAM, ENTPD8, CCNYL1, SCUBE2, DNAI4, CLIP3, MAF, ST6GALNAC6, GNG3, SELENBP1, TDP2, TMEM236, PDE7B, STAP1, SLC22A23, CAPN13, HRCT1, CPXM2, ADGRG7, PI16, SMYD1, CD163L1, IQGAP2, SHISA3, A1CF, TMEM253, MT2A, MIER3, FAM3D, ZER1, CD79A, GLP2R, CLU, EDIL3, NCAM1, OR2W3, ATP8A1, GGT6, LAMA1, MS4A2, CAV1, CNRIP1, GUCA2A, PRPH, ACTA2, IL10RA, GOLM1, UCHL1, TEF, HAND2, ALKAL2, DSC2, DNASE1L3, F2RL1, CIMAP2, CCL8, EPHA7, SIAE, PRKAR2B, RNF112, PAQR5, URAD, NDRG2, SYTL2, NOVA1, TRIM40, PPP1R12B, PNCK, CD14, SLC39A5, FCER2, PLIN1, CAMK2N1, PAG1, IL1R2, HAND1, BMP2, UGT2B17, UGT2B15, FXYD1, CPA3, SLC9A2, TMEM37, LRRC66, AMPD1, TNFRSF13B, CCL23, CORO2B, SCIN, DNAJB5, TFCP2L1, BCL2L15, TIPE3, PLAC8, PLCG2, SEMA3D, TRHDE, CHRM2, XCL2, RETSAT, FXYD6, SLC36A1, IRAG2, RAB37, PID1, CLEC3B, NKX2-3, GNG7, DMRTA1, VWA5A, VSIG4, NR3C1, MXD1, CCDC80, CA7, CIDEC, PAMR1, FAM163B, SMPD3, ADCY9, AGR3, ANK3, CFH, STMN2, HLF, A2M, KIT, BTNL3, SEMA6A, VIPR1, ARHGEF25, ACKR1, MCOLN2, ITM2A, LDB3, TMEM47, TRPA1, TMEM140, OASL, KCTD9, AMT, PPP2R3A, CDH19, CFP, C3orf70, CD180, ABCG2, PRELP, SORBS2, TENT5C, HEPACAM2, ARMCX1, CLIC5, KCNA3, ATOH1, MEIS1, TPSB2, FERMT2, SNRPN, CPNE8, CASP5, MFAP5, OTOP2, PGM5, AQP7, RHOF, ARL4D, C8orf88, MASP1, ARHGAP44, SLC30A4, PLA2G2A, RTL5, CXCL12, PPP1R16B, MUC12, ARHGEF37, MT1A, TNS1, LILRB5, AMN, AHNAK, PYY, FOXF1, ENPP2, MYOCD, SYNPO, RBM24, TCEAL2, SLC4A10, SCGB2A1, PYGM, CRACD, CD79B, CTSG, SLC28A2, NEUROD1, OLFM1, C1QB, CYP2C18, CYBRD1, HSPB7, IGFBP6, ACAT1, TNFRSF17, PPP1R14A, GNA11, SLC26A2, TCF21, MFAP4, CHAD, SORCS1, RBM47, RIOK3, AKR1C3, PEG3, SLC16A9, ADH1C, MOCS1, ZBTB7C, CACNA1H, PDE3A, CHL1, GLTP, LPCAT3, NXPE2, ACTG2, FRZB, GRIK5, LCP1, AQP8, ZEB2, FDCSP, RILP, JPH2, FOXN3, LPP, DES, PGM1, ELANE, SLC52A1, PRKCB, UGT1A10, SQOR, SNX24, CIPC, AIF1, STBD1, SPEG, CLDN11, KCNN3, CA2, ENPP6, C3orf85, SHISAL1, RASD2, SFRP1, SDCBP2, LMO3, P2RX2, CD48, THRB, TPSG1, PDZRN4, ADAMDEC1, GPNMB, EPB41L4B, FHL1, C8G, DPT, HPSE2, CGN, HIF3A, ATP6V0D2, CRAT, FLVCR2, KCNK3, BDKRB2, BEND5, PBLD, FLNA, DISP2, DAO, FMO5, SH2D7, NEURL1, MUC2, SLCO2A1, EYA2, LGALS2, GHR, TMCC3, UGP2, CYS1, CP, OSR1, CES3, TMPRSS2, PTGIS, FBLIM1, SPARCL1, INSM1, MGAT4A, EEF1A2, NAP1L3, MYO15B, C1QTNF12, IQCN, SH2D6, ENTPD5, CLEC10A, JAM3, RUNDC3B, NR3C2, ITGAL, SERTAD4, GFRA3, KLF9, RETNLB, PDK4, VILL, HGD, PLCL2, CD36, MYLK, PCK1, ATP13A4, NTN1, ENTREP2, CHRNA3, TMEM220, TMEM238L, IRF4, NEFL, AFF3, CLIP4, COXFA4L3, PRIMA1, PLCD1, ITPKA, CEACAM1, GAS7, RERGL, PLPP1, CXCL13, P3H2, GPM6B, B3GNT6, EPAS1, ABHD3, AOX1, BTNL8, PLA2G5, DAAM2, FFAR4, PTGS1, PJA2, PRKAA2, RPL10L, TRPM6, MYORG, GSTA1, CHST5, RAB27A, CCL11, LMOD1, MACIR, LMO2, TRIM58, BRINP3, IRAG1, LRRN4CL, P2RX1, PKIB, SLC9A1, ETFDH, RNF125, LGR4, SCN9A, SYP, PDGFRA, CCL21, CD19, ACADM, NAALADL1, C1orf115, GIMAP1, PBX1, ADRA2A, KLK15, SLC2A4, TOX, SLITRK6, GIMAP4, FKBP1B, CROT, ARHGEF6, TPSAB1, PPP1R1A, PRUNE2, DHRS11, STUM, PHOX2B, NPTX1, SLC35G1, HPGDS, PALM, IGSF3, AQP1, PTGDS, C5orf52, KCNE2, SPMIP10, PRKACB, POPDC1, C1QTNF7, ABCB11, C19orf33, ATP1B2, RGS2, SEMA6D, SYNC, TXNIP, SSPN, VAMP2, EPB41L3, PPP1R3C, SPDEF, PPARGC1B, TESK2, MAP4K1, EML1, ZNF575, EBI3, SGCE, OLFML1, SLC25A34, NEDD4L, C1QA, GLOD5, PAPSS2, RETREG1, APBB1, BCAR3, CD52, MAN1A1, LTK, ALPI, TUBB2B, LYVE1, MB, ZSCAN18, ARRDC4, DQX1, CLEC4G, ATP8B1, JCHAIN, SIGLEC1, GLIPR2, COLEC12, KIF13B, CDHR5, ACSF2, PLA2G2D, SLC9A9, PADI2, PCSK2, OSBPL1A, PLAC9, CNTN1, RERG, AKR1C2, CCL19, EVI2A, GNAI1, CD22, JAZF1, PTPRR, ENTPD3, B4GALNT2, TTC22, SLC9A3, FEV, ADAM33, MYL9, CPED1, GNG8, CDC14A, LEFTY1, GPR183, BARX2, RNASE1, DPYD, MT1E, SCN2B, AOC1, DACT3, IL6ST, NPY1R, GALNT15, EPHA10, SLC30A10, TCF7L1, CPT1A, GP2, ATP2B4, DHRS9, NEXN, SCN4B, PIK3CG, TMEM61, GAP43, RIMKLA, MUC4, TM6SF2
Column: 41419_2022_5200_MOESM11_ESM.xlsx-sTable3-Unnamed_2

Genes (611): ESCO2, GRIN3B, IDUA, TCAIM, SCP2, TSPEAR, CDKN2A, HOXC4, SLC39A14, ATP5PD, MAPK9, KCTD1, NOP14, TMED5, ADAMTSL2, NKAIN4, TBX1, PHF2, SLC13A4, TMEM59L, CCNA2, KCND1, OAZ2, MTG1, ZFTRAF1, HYI, MAN1B1, HOXC6, SGSM2, PIGF, FAR2, L3HYPDH, MATCAP1, C20orf96, ENPEP, BCAM, ASAH1, PLAC1, ASIC3, PMM2, NRCAM, APBB3, NOL3, MSS51, PMCH, SLC30A3, GALT, RBM17, CYP11A1, CACNA1F, ARMC5, PTPRD, ENDOV, CILP2, ANAPC2, LMBR1L, C11orf96, RIMKLB, GPR146, STK31, AP3B1, SHANK1, CIMAP1D, TMEM191C, GJD4, ELFN1, NFKB2, TMEM106A, LHB, SLC29A4, TBX19, PRPS2, SLC39A13, BRD3, QSOX2, PLEKHG4B, CPA4, DHRS7, SHC2, POU6F1, VDAC3, TBC1D8, NDC1, CATSPERB, NEK4, NOTCH4, PSMD12, DLG4, ZNF335, INAFM1, ABCB6, ABHD6, SPINK4, PCDHB2, ABHD1, HAMP, HEPACAM2, UPK3B, PRRT2, KCNQ2, NCKAP5L, CRTC2, PANO1, PSORS1C1, TMEM240, SPTBN4, EHD1, PLPPR3, SCT, HYAL4, SIX5, AVPR2, LRRC8A, KCNJ11, GDE1, NTF4, HSF4, CARMIL2, SEC31B, SCART1, SMARCD3, SAP25, HOXD12, FZD3, SKOR1, ALOX12, LBX2, MORC2, ELFN2, CD1A, TCF7L1, NPDC1, KCNH3, CAMTA1, CLMB, CFAP100, NPIPB11, CRACR2B, CLEC18A, BRICD5, PRRT1, CDK9, POFUT2, MC1R, NALCN, SLC43A3, TAS2R5, FAM234B, SUCLG2, ADGRB1, AGMAT, FABP4, ISYNA1, TBC1D10B, NPAS1, LRRC4C, SALL1, C1QTNF4, AGAP3, DAPK1, IL13RA2, LPCAT2, PUDP, LMNTD2, GP6, BGLAP, HIGD1A, MAN2A2, SEZ6L2, GPS2, PTPN14, DLX2, DMPK, UCN3, FOXD4, LTBP3, SUSD4, CUL7, UBAP1L, DVL3, KPNA2, SLC46A2, AGPAT1, FBXO24, CORO6, OR2B6, ZNF385C, ZBTB34, ZDHHC3, FAM193B, TRAPPC14, MAMDC4, DRD4, ZDHHC11, AKAP8L, CAV2, FJX1, RAB3IL1, ZNF428, DOCK3, PBK, TRIM45, CALML6, GSTM1, CCDC78, KCNJ14, CCDC200, HOXD10, SLC5A4, HDAC10, TMEM91, CEACAM5, SOWAHA, FOXS1, KRTAP5-1, GRSF1, SLC30A9, ATP6V1B1, USP53, ZMPSTE24, OLFM2, CCL15, NHERF2, WTIP, TNK2, ARRDC1, TRIP6, CRY2, NOL11, FOXC1, MMAA, SLITRK2, KAZALD1, MTUS1, RNF224, CRYGS, ADAM8, ERLIN2, RBM3, MPP2, RFX1, SMIM45, PTPRN, HOXD4, CLCA1, ZNF862, LMAN2L, BCL10, KGD4, CSRP2, SLC6A1, ABCD3, PARM1, LEP, HES7, SNAPC5, ARMH4, TMEM266, KRTAP5-10, WFDC10B, AGAP9, DPP7, LRCH4, SLX9, NAT1, COXFA4L2, PARP10, ATOH1, NEK8, TREX2, GALNT7, PLCH2, SGCG, ULBP2, ITGB1BP2, THBS3, FES, ZFYVE19, ACTG1, PCDHA2, CHST13, PCED1A, YJEFN3, ALPP, GNGT1, CTC1, WDR72, H2BC26, MFHAS1, C3orf62, ARV1, AGAP5, TOX2, METTL25B, H4C8, ERFE, AGAP6, PLAG1, ATXN7L1, DMC1, GABRD, KRTAP5-9, TFB1M, ASB6, MPC2, GBGT1, HOXC8, THOC7, ENO3, SYAP1, CDC25C, FSCN2, CUZD1, KYAT3, LZTS3, NAGK, WDR83, ULK3, PFKFB1, ITLN1, H2AC6, WBP1, RP9, ADAM11, PTOV1, PRNP, ZCWPW1, CNOT7, PCDH9, SYT1, GDI1, HCN2, HOXD9, ABHD8, TMEM88, ORC1, GLA, GUCA1B, NHLRC4, TRPV1, ERI1, TMEM86B, PARP6, LZTS2, ZNF618, KIF7, SPOCD1, CDS1, AP5Z1, ZFYVE27, ZNF580, PCP2, SRSF1, TEX11, STKLD1, CIMIP5, STX18, GET4, FTCD, HMMR, SNX7, GSR, PANX2, PDSS2, ODAD3, PCOLCE2, HOXD13, GPRIN3, TPCN1, EPHX3, RBL1, TMC6, PIANP, JMJD7-PLA2G4B, UBE2D2, PRPSAP1, PPA2, COQ2, PON3, CD1B, COQ10A, GJB6, FSTL3, UBQLNL, ANKZF1, MARVELD1, TNFRSF19, PCBP3, PAXX, FASTK, TIPE3, ZNF556, RNF157, EXOC3L4, TMEM184A, NXNL2, LRRC59, CHST12, TBC1D17, ING5, MOSPD3, SNAI1, GSTM2, ZCCHC3, CRIP2, HMGN2, GNG5, APC2, CCRL2, TMSB4X, ENO2, GIPC2, ADH5, SNAPC4, EPHB2, LCAT, CDC42SE2, UCN, LGALS4, RNF215, TAOK2, RIPOR1, PXDC1, FZD7, ZNF316, PLXNA3, DNHD1, TSC1, PI4K2B, SAXO4, DIPK1B, ACSL6, PKHD1, ADAM9, PTPN6, SLC39A8, ADAMTS13, GLI4, TRIM8, TLE6, METTL27, NUDT17, ODAD1, CCL22, CSAD, CAPN3, MGST2, USP20, ARL4C, NXPH4, MICALL2, DNAJB13, DENND4B, SIPA1, CASTOR1, TLX2, PPP1R26, MAPK12, RNF207, ZBTB48, CRYBB3, GPC2, CTF1, ZNF385A, CAPS, CCNG1, SERPINA1, CYB5R4, CLK2, CRYBA4, DTNA, KCNIP3, HOMER3, MYB, BRD9, PHF1, DCST2, GLYATL1, ANKS3, ALG14, WIPI2, TEX2, INHBB, BTBD19, STK35, PPP1R3E, PSMA5, TUBA8, NSMF, PBX4, TPM2, UGT2B7, CGNL1, PDE12, ABHD18, BRIP1, ADARB1, BOK, SLC2A6, TRIM2, KCNC3, PCSK4, USH1G, WNT10B, JPH3, PPFIA4, ADAMTS10, HSPA1A, TNNT1, DENND6B, ZNF692, ARHGAP4, PNMA5, ANKRD53, SYT8, EGFL7, CCDC47, GPR173, MAFA, CLEC18B, ALX4, EBF4, TRPM5, KCP, HOXC11, NUMBL, PCDHB12, CDCA2, ANKRD24, TRIM32, CATSPERH, CRYAB, PTPN18, PROCA1, FNDC5, WIPF3, RYR2, XPO7, KMT5C, VPS37D, SPA17, PLK4, FDFT1, CCDC40, SSX2IP, CLK3, HSD17B1, SEMA6C, MRPL58, RAB17, PAQR6, RPL3L, SMOX, GRID2IP, TMEM98, COX11, MMP10, B3GNT4, CDK10, ZNF133, NAT2, PDE1B, CYP19A1, SYCE2, ACOX1, JDP2, GLDN, RUMY3, NPR2, KCTD9, CLCN3, ITFG2, MRPL22, CAPRIN2, FAM219B, ZNF212, TMUB1, ASPDH, CCT6B, ADM5, PPARGC1A, MID2, PRELP, INSC, CANX, TSPAN14, ZNF496, MRPL37, NTN5, CPT1B, SLC16A8, IFITM10, INTS10, COX4I2, GRPEL2, RBP7, PLSCR3, ATP2A1, ZNF736, INSL3, PTH1R, CBY3, HSPA1L, ZFR2, TXNDC12, P4HA1, CD72, ABCA7, TTC21A, ISM1, ATPSCKMT
Column: 41419_2022_5200_MOESM12_ESM.xlsx-sTable4-Supplementary_Table_4_DEGs_significantly_associated_with_OS_of_TCGA-COAD_data_predicted_by_both_univariable_cox_and_log-rank_methods
Caption: metastasis (two groups were compared in each analysis, Supplementary Table 1). A total of 2**4**  Supplementary Table 4. DEGs significantly associated with OS of TCGA-COAD data predicted by both univariable cox and log-rank methods

Paper: PMC9440223
